Source: Rummagene, which extracts columns of genes from supplementary tables. Genes are given as human symbols even where the study used another organism, and not in the table's order.

Genes (8): C12orf57, C2, C3, C4A, C5, C6, C7, C9
Column: fnhum-10-00431.nxml--Component
Caption: more than 15% of the variance and, combined, 63% of the variance (see Table **2**)  Percent of variability explained by the first 10 componentsC1C2C3C4C5C6C7C8C9C10

Paper: PMC5003866
